Paper: PMC9873190 (part 4 of 6)
Source: Rummagene, which extracts columns of genes from supplementary tables. Genes are given as human symbols even where the study used another organism, and not in the table's order.

Column: pbio.3001688.s018.xlsx-fNP_12_24RC-Unnamed_1
Genes (1945): ATP10A, AKAP1, MAGEH1, TUBA8, PFDN1, POLR3G, B3GNT9, NUAK1, PNMA8B, HINT2, TNK2, TCN2, KCNJ11, SLC27A4, DHPS, IFT43, PDP2, QTRT2, SGK1, BSPRY, SFXN3, DPH1, PPP2R5B, TTLL7, ZBTB47, LDB3, SPG21, GTF3A, GNA11, ARL8A, RNFT2, TRIM9, RTF1, SHFL, PDE1B, IGFBP4, MKS1, GRIN2C, RTL1, SURF4, FLNC, ZDHHC9, MVP, CACFD1, MYT1, INTS11, STK35, GATAD2B, CCT3, LAMP1, CPEB2, STK26, KANSL3, KLHDC8A, RDH12, RALA, MCM5, IVD, MTMR1, ACTR1A, MPPED2, RCCD1, MICU3, HRH3, TRIM26, COL5A3, GSE1, GLRA2, MED29, TMEM33, TMED7, TKT, ABCG1, NFIX, PKN1, KCTD3, EIF2B2, DCAF10, TVP23C, NPAS1, MARS1, PNPLA2, ACOT11, SLC25A30, TFPI, PECR, ABCA3, HNRNPA2B1, POLD4, NTSR2, CAMK2A, VPS13D, WDR83OS, GPR12, ESS2, PHF13, SCN8A, SH3BP5L, KIF26A, BANF1, NPNT, VLDLR, SIK3, TUBB3, CDS2, GAPDH, EIF4ENIF1, SNX21, GFER, SLC27A3, UBOX5, RTN2, CASP8, LRFN5, SLBP, TRIM13, LBH, RASGRP2, BRD2, B4GALNT4, CYCS, MAGED1, IL17RA, DNASE1L1, VKORC1, RNF187, RELL2, RPS3A, ZFP90, FBXO22, SH3GLB1, ZBTB22, PCDHGC5, SNRPA, GSTM1, SPRED1, IDI1, COX16, EML3, JRK, ARMC7, SSU72, CAMSAP1, SPOUT1, ATRN, TACC2, DEGS2, ZNF445, MEIS1, TMEM97, NDUFB8, FANCL, MICALL2, PNPO, PPM1M, PLEKHA3, NUP42, SNRNP200, RAB40C, TCIM, ASB13, BEST1, CARNMT1, VPS37A, RAB11FIP5, ZNF282, FRMPD4, SNRNP27, SNX15, FAXDC2, COPS4, SLCO4C1, LIFR, ABLIM2, SPECC1L, PRUNE2, ASPNAT, COMMD6, APEX1, FAM124A, ATP13A4, H2BC12, PSPH, PDLIM4, SIRT6, GRPEL2, DVL2, ATP23, SMOX, NAXD, C1QL1, GID4, MTHFD1L, PLAAT5, FNBP1, ZMYM3, MEGF8, SHOC2, ANGPTL2, XRCC1, PLEKHM2, LONP1, SLC41A3, AGTRAP, INPP5A, MIDEAS, MCAT, RDH13, ORC3, ABCC9, ACOX2, NDOR1, CACNA1D, GTF2F1, PAQR7, RLBP1, SPINDOC, FOXRED2, LYPLA1, LANCL1, PLEKHA6, WDR90, ARHGEF10L, GPR37L1, PARVA, RNF145, TSPAN9, HDHD3, SLC2A1, NUDT16, KDELR2, TRA2A, ABHD17C, FBXO30, FOXJ2, PALM, STAT5A, UBAP1, LRRC10B, NFE2L3, DCAF15, SKAP2, SLC30A7, NDUFAF7, LARP1, MED11, CYTH2, MANF, ZNF540, UQCC5, SLITRK3, EIF2A, NCAPH2, CMTM3, PTPN3, ATXN7, UBE2O, EMX1, NDRG1, MIEF2, NMT1, ABHD17A, GBGT1, SEC24C, ITGA10, HAPLN2, NSUN4, ZNF432, SEMA6D, VAMP1, LAMB2, FES, TIGD5, SFXN4, PAK2, RPS15A, ARHGAP11A, EML1, EXTL2, SLC15A4, CCDC144A, ADGRG6, VAV2, HPS1, AXIN1, TTLL12, COL1A2, RPL22L1, ATOSA, SNX3, RIC8A, BRSK2, ZNF260, GPAT3, DHX16, F12, DHX58, CABLES1, TMBIM1, QTRT1, SHISA4, AGT, KNOP1, PREX1, COX7A1, B3GALT6, KLHL13, LRTOMT, JARID2, PRMT9, MRPL27, MDK, ADAT2, DCAF4, THOC5, PTPN5, ITM2B, IL18BP, NNMT, FBF1, KIAA0513, PGM5, DR1, RPN2, KIF3C, UBE2I, LPIN3, PLCL1, CAPN5, APC2, ITIH2, DALRD3, RAB40B, APBB2, ARRDC4, DYNLT5, GLIPR1L2, UNC93B1, NQO2, PDPR, FAM222A, RORB, CD22, THBS4, CCDC137, MFSD11, RANGAP1, QSOX2, CKB, P2RX6, NFE2L1, NGEF, ATAD3A, WBP11, DET1, MUL1, FERMT2, SEC61G, RFK, DCAF5, ARHGEF11, SELENOW, SVBP, PAQR6, HSD11B1, LNX2, HCCS, MRPL44, SOWAHB, BCAS3, ST3GAL3, RIF1, ELK4, MRPL14, DNAAF2, GADD45G, PDPN, EMILIN3, GDAP1L1, VSTM2B, H6PD, TLCD4, CELF5, BHLHE40, CDIP1, CCDC167, AARS2, MMP24, RPUSD3, EVC, PCYOX1, TMEM186, KREMEN1, SLC23A2, NTNG1, ANKRA2, OTUB2, NCDN, FKBP11, PPP1R37, NUDT22, FGF17, TAGLN2, OGA, NEUROD6, NUP62, MCRS1, BOD1, CLMN, PLEKHG3, MTSS1, BTRC, FGF1, WDR25, ERP29, ARHGEF26, JAG1, GPRC5B, SLC46A1, ZNF213, HAUS6, CSNK2B, SKIL, CST3, CNTNAP2, ITSN1, CPNE8, ZNF770, DHRSX, TOM1, CAVIN3, OAF, SGSM3, H1-1, SND1, ANKRD35, TUT1, SV2A, SEMA6A, ZNF449, SPTAN1, AKIRIN2, KLHL9, TIGD4, SYN3, SIGMAR1, FKRP, HSF4, HIGD1B, ID1, ANKDD1A, SLC35F6, OPRK1, IFITM10, AQP4, SLC12A4, TFAP4, TFEB, SEMA4C, SLC35D4, WFS1, ANAPC10, CD163L1, TPST2, ZBTB16, AGO1, BBC3, RECQL4, SLC18B1, CAPZB, JUP, C14orf119, RARS1, RBP4, DOCK4, IGF2R, MT1E, EFHD1, TSC22D4, FAM107B, PEX5L, B3GAT3, ENTR1, TANGO2, MAPK11, ARHGEF6, ZNF215, ARRB1, OPN3, GNAQ, TNNI3K, SYNJ2, FAM90A1, ZNF684, MAGOH, PTP4A1, ZDHHC1, MYRF, LGI4, PRR7, ARAF, CNPY2, ZNF543, PER3, P2RY13, MTMR2, PTRH2, AHCY, CALCOCO2, SALL1, PTK2B, PLPBP, HSPA12B, DUS1L, HYOU1, TJP1, KCNS2, RGS2, RMND5B, HAS1, MUS81, TENM2, COL9A1, XYLT2, MARCKSL1, PHF10, CA5B, RBM4B, FPR1, EDIL3, SIN3A, LRFN4, YWHAH, RMC1, IMPA2, LIMCH1, ATPSCKMT, PANK4, RAB5B, NKTR, SYNGR1, VPS52, CDK19, FAS, SDHAF3, CALR, ENAH, PRKCQ, SERPINA3, PLEKHF1, GATAD2A, IGSF11, VPS16, ECE1, CATSPERT, CRISPLD1, MEF2D, CAMKK2, SMDT1, IGBP1, SCARA3, RBMS1, PCDHB7, SP110, ZNF266, PHYHIPL, PLCXD2, DPY30, COMMD4, SHQ1, EGLN2, LYPD1, EMX2, MTHFS, HAUS3, SLA, CCKBR, ACIN1, EVA1C, ZNF317, PTBP3, CTSK, GINM1, GLB1L2, WDR45, ACD, HACD1, KDELR3, PHC2, EGR3, MLST8, TRIM54, TTC5, SNX18, DNAJC28, NEO1, UTP14A, FBXL19, AIRIM, RGS6, SOCS4, ZNF676, NT5DC3, SLC6A17, SMOC1, MDGA1, SORD, AKT1S1, H2AX, ZNF552, SPON2, MOB3B, ABCG2, RAD51D, BACE1, MAL, SPX, SETD1B, CHST15, LTBR, ABCA10, BAG6, SVOP, TMEM106B, MEMO1, CELF1, ZBTB6, OMA1, PACRGL, UCHL1, CBFB, MIDN, RBM10, SON, MAIP1, PI4KB, MRPL36, LMBR1L, MLX, URB1, SNPH, SLC35F1, SLC24A1, ZNF629, CD2AP, ACVR2B, COL4A2, ACTG1, PCDHA11, BRF2, VMAC, C8orf48, GSK3A, BLOC1S3, SDF4, CLK3, YIPF5, PSRC1, CRISPLD2, ZNF641, SH3RF2, DNAJC5, WTAP, LAMB3, COX5B, ARK2N, FAM161B, SLC13A5, TTPAL, PHF21B, USP30, PRDX4, RAB3IP, USP13, RHBDL3, C1GALT1, TAX1BP1, LIMS1, RBBP5, KDSR, FKTN, RHOB, AARS1, QPRT, SMG6, VWDE, CERS2, COLGALT2, ADCY9, DNM1, PIP4P1, SGSH, MYSM1, GPX4, ERF, UBR5, YES1, PMP2, AMER1, TSHZ3, HILPDA, HINFP, MGAT3, ELL2, IRAG1, CCNL2, KDM3B, KIFC2, LRRC45, IGSF21, SFT2D1, TLE3, NEUROD1, RNF220, PEF1, DDX3X, TNNT2, LGALS3BP, STRN, MAEA, GOLGA2, SRP14, PTPRO, CDK16, SAMHD1, IFT122, CEBPD, FGF2, NHLRC2, ENDOU, RSPO2, ATL3, NGB, DDR1, ATXN1L, MYO18A, TAGAP, ZNF74, TSTD1, TRMT1, PPP1R9B, ZDHHC22, KIF1A, PNP, ALDOA, LMBRD1, AIFM2, MRPL41, SGO2, IRAK3, CUEDC1, SP4, FANCA, INAFM2, CDC73, C8orf34, PMPCA, TEF, ZNF512B, LYVE1, MTTP, ASCC2, SLC6A8, DHRS12, TSEN34, ARSG, ZBTB25, SLC26A11, ILF3, ZDHHC23, COL12A1, ELAPOR2, CARNS1, SMARCE1, ARPC1A, SEC61B, CMKLR1, CDK5R1, ADIPOR1, ZNF582, SGMS1, ST6GAL1, CHRNB2, GPHN, RPL10, PUS1, MRNIP, MRPL38, YBX3, MIGA2, CHSY1, DMAC2L, KLF15, SUCO, RBM42, RASEF, RHOBTB2, TRMT13, DUSP6, POR, ESYT2, RIMOC1, VASN, ACSS1, F8, ZFAND2A, BIN1, ATP8A2, LIMS2, ZNF696, CBX4, PNKP, ZNF746, PHOSPHO2, LIMK2, SPOCK2, ZNF681, RASL10A, CLOCK, ATP5PF, DIP2C, FHOD1, PTPRU, CIART, THOC6, C19orf47, CHAC1, IMPG1, SYPL1, PLEKHH1, TNPO1, FHL2, SDHAF2, CHPF, SEL1L, FTH1, SMIM18, HTR5A, SYNPR, MYO5C, PPP2R2A, WDR81, CENATAC, PLIN3, PTGFR, GK5, PTH1R, SOX10, CCAR2, DIMT1, TARBP2, LRP3, GAREM1, TOLLIP, GPN2, VWC2L, NTN4, ABCA9, NOC3L, BRD3OS, IL10RB, RHOG, LSM1, SAFB, TCIRG1, AMOT, KCNJ12, VIPAS39, SMNDC1, FRMD6, ARV1, ST3GAL4, RASA3, KCNN1, PFKP, ASB2, SRP68, ARAP1, TAX1BP3, SCN4B, GORASP1, BCL7B, AIDA, DHRS4L2, AUP1, RPL34, ZNF410, DPP6, GPC4, MATCAP2, AMIGO1, PHF19, ID3, KCNK2, MPST, FNTA, MMD2, USF2, RPS26, MOB2, HECTD2, CHID1, RPS12, PTPRG, H4C11, UNC5C, SHMT1, SMYD5, RHEBL1, KIF13A, DBP, KCTD1, SLC16A2, PRTG, UGGT2, SHB, TCF20, DOLK, GPSM1, RSPRY1, GNG3, PMS1, ELAC2, GNAL, OGDHL, AGFG2, OSBPL3, DCTN4, CFL1, PCSK7, VSIR, RTTN, TRIM52, H2BC13, CCDC117, CLSPN, ITGAV, GLE1, SYNGR3, ZNF277, GALNT10, PPP1R12C, UBE2J2, ZBTB44, INSIG2, PUM1, PPIP5K1, KIFC3, CD109, HDGF, ZBTB21, GTF3C1, MFN2, LRIG2, CDH20, SMARCC2, PDZD7, KLHL18, SFRP1, ECHDC2, THSD4, CXorf38, KLHL17, ATP6AP1, PEG10, KDM2A, EIF2AK2, NIPAL3, NUCB1, GDI1, ZNF524, SIDT2, C1orf198, VWA1, LRRC34, CADM3, SRD5A3, MTMR11, PGM2, MAPRE3, ZFYVE16, FLCN, CRIP2, WNT5A, IL33, ZNF597, HNMT, MED10, FKBP14, BCL2L13, CHCHD10, IP6K1, FNIP1, CEP57L1, TFDP1, TMEM132E, DTX3, USP44, CASP9, PDE4D, HEATR6, KRCC1, BAIAP3, NEU4, BCL2L11, CD99L2, SEC14L1, PTPRT, PRKCSH, SELENOI, CEMIP2, TENT4A, GPR160, ANKRD37, SNRPG, POP5, BCAT2, PTPRN, RAB13, KLHL35, NIPSNAP3A, TBC1D15, METTL8, GSTZ1, C1S, OTOF, PALS1, TMED10, KDM2B, SETD7, PSD4, IFT25, ZFP14, CNN3, ABHD14A, ANKS6, GPR161, TOX4, TMEM151A, ITPK1, SIRT2, PKD2L1, PAQR9, USP51, ENPEP, CNIH3, NAB2, ELK3, SLC2A4RG, PATZ1, TNRC6C, IQGAP2, MCRIP2, CTU1, INTS2, FILIP1, INSYN2A, EXTL3, WNT3, MTG1, COL15A1, PYGM, LIPT1, ODAD3, FOSL2, AMPD3, TAC3, ETFA, SLC37A4, UBE2E3, SRRM4, COTL1, ADCY1, TSPAN17, PHB1, LRRN3, TMEM123, FASTK, SMAP2, MYH14, EFHD2, COL5A2, TTYH2, HMG20B, TECPR1, LDB1, USP22, NPL, RGS11, ZC3H12C, RPS6KA1, MAN2A2, GBA2, ABCC12, H2BC5, HTR3B, ATXN1, SIRT7, ZBTB4, HS3ST5, ZNF707, HELQ, RSRP1, LPAR6, PLPP1, CDCA5, ACSL5, NEBL, PIM1, VPS53, MOB1B, LGI3, HHAT, RGS20, KIRREL1, KCTD10, RAP1A, MAZ, LIX1, SPACA9, TUBA1C, DNPEP, TMEM259, TANK, NR1D2, MAOB, COG3, RNF31, VAMP2, LMTK3, TMEM231, PPAN, FAM13A, PPP1R3F, C4orf36, EFNB3, GET1, TP53INP1, POLR2E, WDR86, PRKAR1B, KRT222, DSCC1, SLC18A2, MIF4GD, SHD, LFNG, CEP95, CARMIL2, NUPR1, KIAA0319L, POU2F1, SOX8, IRAK1, KIAA2013, MTFR1, ADCYAP1R1, CGN, GXYLT1, PISD, RAB11FIP4, SUV39H1, GFRA2, GAREM2, PDK2, CREM, FKBP5, TMEM209, MAP7, RBM43, KCTD8, NFASC, RBM25, KATNBL1, RIMKLA, PPDPF, ATOX1, RHBDL1, VSTM2L, ZNF319, MZF1, GCK, DPF1, GPR85, MT1X, MMP14, LAMTOR2, BHLHE41, ADARB2, CMTM5, CYSLTR1, SNRNP70, HYPK, NFKBIA, SHARPIN, MTSS2, PTPRE, SH3PXD2A, ENTREP1, IQCJ, DBX2, MPV17L2, FAR2, IMP4, PDK4, AP5Z1, IFITM1, ZNF844, SRC, GNG11, ACBD4, THEM6, ARB2A, PLEKHF2, SNAP23, CYGB, SPPL2A, PCDHB2, CDC42EP2, SLC25A26, SPSB1, RFT1, FGD4, LYNX1, COMT, TGFBR3, DCUN1D4, SLC48A1, CHST1, NLN, TRIM7, RIN1, CREB5, KCNJ4, MED22, FGD1, PRR18, RPP21, NHERF2, CENPI, WDR41, FAM219B, PLIN2, PROM1, CLIP2, TMPRSS5, PLCE1, ECE2, ZFYVE27, PRRC1, RAB33B, ADAM10, SESN3, WDR59, VIP, MICALL1, CBX6, TMEM11, CAMK2G, RILP, SLCO3A1, GPR143, GAS7, SMARCA4, NHLH2, WASL, DDB2, VAT1L, BAG2, FOLH1, TNFRSF11A, MAP3K3, EEF1E1, TRAPPC14, EMID1, VPS51, HEXA, POLR2A, XKR9, PLA2G7, CNTN2, FDXR, MAP6D1, ACACB, FGR, R3HDM4, PGGHG, ATF1, PDCD6IP, CRYAB, FSIP1, ZNF654, PXN, GTF2H2C, RGP1, COPS7A, HS6ST1, SGCB, SLC2A11, IKZF4, NDUFB9, FRS2, NUDCD3, DUS3L, GABBR2, TINAGL1, SLC40A1, TAF8, ADAMTSL2, TMTC1, YDJC, USP2, PDE10A, PABIR3, ABTB2, CIAO3, STOML1, DGCR8, NRBP1, LCNL1, DDX51, TAF1B, FADS3, RFX3, ARG2, FJX1, OSBPL1A, SLC17A7, CADM2, CAMK1G, YPEL3, TRIB2, H2BC15, ACTB, CYP4X1, UBE2D4, RPSA, CTDP1, CLSTN3, TIPE1, FTL, TNS1, RHOC, SYNM, ZSWIM8, SLC22A3, OTUD3, MUC20, STK11, SUSD1, PSMD3, OSBPL11, PTPN21, SEMA3A, SEL1L3, RASGEF1B, SLC38A5, ME3, RBM45, MAPK8IP2, ANGPTL1, RPS2, TMEM198, C9orf85, C11orf68, ZNF23, ZFP37, SCD5, ZNF677, SLC25A25, DDX28, RGS19, PC, LDLRAP1, OPHN1, CCDC28B, PNKD, TRIM28, CACNA1I, KCNF1, SLC25A16, SLC66A2, PPP1R16A, SRSF10, PELI3, NPLOC4, PIGM, ELFN2, POLR1H, ZNF124, SESTD1, EARS2, IFFO1, LIN37, DNAAF5, TXN2, EI24, FOXO3, ZNF485, TBC1D20, SLC44A2, YIF1A, CTNNAL1, ATP6V0D1, MED30, ARMC2, PLAAT3, ADAMTS17, ATP5MC2, TOP1, CWF19L1, SMYD2, UBXN11, UPF1, ZNHIT2, CECR2, LYSET, RPL31, DUSP23, CCDC39, SMAD3, SOX6, ELP5, PPP4R4, CSMD2, SLC25A38, ILRUN, SSBP3, TMEM250, ZBTB43, CRY1, SUN2, MASP2, LRRC41, RTN4IP1, ZNF529, BAX, SLIT3, NELFB, NAGK, SNAPC2, PLPP4, YOD1, TARS2, RPP25, DNMT3A, HGS, CHST3, DUSP4, TMEM54, KCNIP3, ABCB6, UGP2, SYT5, ZNF32, LYPD5, SPCS2, SCAF1, HOMER1, U2AF1L4, ZNF689, AKR1C3, RUNDC1, MT2A, PCDHB3, INSR, PPIC, IGLON5, GRHL1, DXO, TESK1, EBLN2, PRKD3, PEX26, GON7, COL20A1, TUBA4A, USP35, PTP4A3, TLE5, SPIRE2, IL17RC, KIAA1328, GDPGP1, MRPL33, CYB561, PHLDB2, MRPL34, TNFRSF14, DPM2, TMEM63B, OSBP, ATG4B, GPX7, GET4, CBX8, VASP, ZNF518A, KIF1B, PPP1R15A, SLC35F2, YLPM1, NRXN3, TMEM132A, IFNGR2, EMCN, ACVR1B, POLI, TCF3, TMEM107, MAP2K7, ACAA2, ATP9A, VARS2, NKAP, SCYL3, FSTL3, UCK1, CTSH, ANKRD55, KDELR1, TRIM11, SLC29A4, WFDC1, STARD9, SLC25A44, MRPL32, TMEM101, ARRB2, ANKRD36B, ZNF526, ZNF300, EDC4, ATOH8, NISCH, UBAP2L, FAR1, TMEM164, SIGIRR, CUBN, ARHGAP1, FRAT1, MGST1, RNF217, ZFAND2B, CRTC1, UBE2L6, GNG5, ALOX5, NECAB3, SNX29, SPTLC3, DENND6A, STARD10, TYMP, SST, NIPAL2, PLGRKT, MAPKAPK2, APLP2, INPP5B, HIF1AN, BCAM, B3GNT5, MRPL18, ZNF665, LEMD2, ZNF652, FBLN2, RPA3, IFITM3, VEGFA, CTBP1, FRMD4A, HSD17B14, OCA2, SPOCK1, LIPE, SH2B1, GABRD, COPE, IPO9, TRPS1, ATP10B, DDI2, HECW2, ZNF777, SLC25A5, RNF144A, SPTBN1, FBXO46, KBTBD3, CNDP2, SEC61A1, RASGRF2, OTOGL, WBP2NL, TXNRD2, ARNT, EHD4, EEPD1, DGCR2, CACNG8, POLD2, LY6E, LRP10, TMEM132C, SDF2, MICAL3, MAF1, HNRNPH3, DMAC2, GOLGA3, STARD8, NIN, PHF2, ISYNA1, TMEM74B, SLC26A2, ARHGEF9, ANXA11, VRK3, TBC1D24, CILK1, NSG1, MCM6, TMEM230, RARB, KLHL21, UBN1, TBL1XR1, HDHD5, ZNF519, SOWAHC, ZNF500, STXBP6, GADD45B, TMCO6, TRAF1, MYLK, RHCG, TMEM266, SQSTM1, COPG1, LATS2, FGL2, HVCN1, TGFB3, SCPEP1, TGM2, LRRN2, CEP170, FKBP8, TGFB2, USP20, CDC14B, FNDC3B, PRKG1, PAX6, PRR3, SGCE, DPYSL3, ASTN1, PASK, HERC2, LDLRAD4, TSC22D1, AFF2, BAP1, HNRNPUL1, ZNF687, LRRC4B, CTIF, MEGF6, SECISBP2L, FAM110B, MTA3, PER2, GALNT13, ME1, FAM241A, GPR107, MROH7, FBXL8, RAB30, MEGF9, PCDH1, TNIP1, PHKG2, RAPH1, NCAM1, SPTLC2, GPR162, LRRC23, OVGP1, ELAPOR1, RPP38, INF2, CLSTN2, RBM20, CDK4, CTXN2, USP11, GNG12, MPP1, IL4R, DNAJB2, TRAP1, OPRL1, L3HYPDH, TNRC6A, IFT57, PHLDB1, RIMS3, AUTS2, EFNA3, HIPK4, SDHAF4, NUP85, DIRAS2, PLXDC2, STX16, L3MBTL2, PHLDA1, ZBTB48, UBE2S, TMEM268, CHST9, UBL5, ANKRD54, BACE2, SCAMP5, MRPL23, PAK6, AJAP1, MSRA, CCNF, PDGFRB, H1-10, STX1A, CAPRIN1, ARHGAP5, TMEM115, TMEM45A, EIF4G1, NR4A3, REEP2, FBXL15, MGRN1, SF3B3, MAP1LC3A, ABHD2, TCEA2, SLITRK1, FBXO40, CLPP, TAF1A, CACYBP, NUDT15, PCK2, HPS6, NELL2, NOS1AP, PUSL1, PRPF19, MITD1, DISP3, GNAI2, ATP11B, PHKA2, TBKBP1, PIP5K1A, C18orf21, PSEN2, KMT5C, PEMT, CSDC2, MRPL20, ARK2C, PSMC5, AGPAT2, EFCAB14, SANBR, SLX4, PTGES2, SAMD4A, STXBP3, KCNA5, ZNF446, SIAH3, ITGB4, AK4, MAP4K2, SHTN1, HRH1, PSMD11, SPOPL, ANKH, P4HA2, MRPL3, METTL23, TREX1, BMP3, B4GALT1, HS6ST3, NSF, KIF1C, CACNA1F, FBXO44, MSN, ADPRHL1, NOP53, UBL3, GSTO1, NPRL2, GALT, FBN1, PTPRK, ZNRF2, HYDIN, CDC42EP1, SEC24A, CLK1, CD55, SLC38A10, PABPC1, PRKN, UNC13A, XRCC3, RPA1, UBQLN4, QKI, CLK4, ZNF662, ITFG2, DPP7, METAP1D, ABITRAM, PCGF3, ZFP28, RBAK, NSDHL, EHD3, IFRD2, PLD6, NSD2, HACD2, FAM219A, TWSG1, LUM, DHX37, PRSS3, DUSP2, NOC4L, NSMCE1, ETV5, DNAJB12, AP2S1, ITPRID2, ZNF571, GRM5, IL6ST, MGST2, MBNL1, ZNF324, ZBTB33, OXNAD1, KIF19, PIM2, PROX1, CPLX1, NFATC4, FBXO32, STK38L, DDAH1, SH3BP4, PRADC1, PCYT1B, BMAL1, ITPKB, IFFO2, BRAT1, SPIN4, TARDBP, NDUFA3, TBPL1, SUPT6H, DPYSL2, UNC5D, ZNFX1, TMEM86A, MXD4, PRXL2B, FAM91A1, B4GALNT1, KCNQ3, STON1, NFYC, CD46, CPLANE2, NRBF2, NUDT19, PHB2, DUSP26, ARMC5, TBC1D2, EPS8L2, AP4M1, P4HTM, SNCB, OTULINL, TPGS2, NPEPL1, NAT10, PHF6, ANP32E, RIOK3, DPP4, PLCH1, PHYHIP, VPS25, SYNE3, TMEM108, CDK5, PCSK2, ATG16L1, ERBB2, MAN2B2, FANCE, TRO, SPECC1, NIPSNAP3B, RPS6KA4, TNR, RETREG2, PLEKHG4, TMEM187, ANKRD13D, ZNF536, RXRA, SLC38A6, PRMT7, FZD5, LRRC4C, DGAT2

Column: pbio.3001688.s018.xlsx-MatchNP-2000-2022_QIAGEN
Genes (1629): HSP90B1, ATG5, SLC9A4, OMA1, MORN2, HIGD1B, RPL24, CHMP4A, NSMCE4A, AIFM1, MTSS1, PPEF1, TPH2, GABARAPL1, RBFOX3, ATF7IP2, SDR16C5, SERPINB9, PIGC, INF2, IFT57, CDX1, LRTM2, ATP6V1D, NRP2, GLRX2, SPOCK1, COX7A2, ZNF277, AFG2A, ZBTB4, NDST1, NEK11, MRPS28, CAB39L, ENPEP, GNB1, MRPL18, IFT74, SNCA, CDH22, DCTN3, FAM168A, TLE3, GSTM1, MDM2, KCTD1, PFDN4, BBOF1, SLC39A4, RPS27L, ATP5PO, COX16, DEK, NPTX1, KLF7, SLCO5A1, SRSF7, DBNL, S100A6, RPL14, ABCC1, GABBR2, PRPS2, WNT2B, PIP4K2C, ZDHHC14, WASHC3, PRKAG1, NMRK1, CYB5R5, RASSF6, ALDH1A1, SUB1, GGCT, ZNF70, ZNF697, PSMA1, HSPH1, ZC3H12B, ITGAV, ARL10, HPS3, NEMF, DLGAP2, MADD, LONP1, SVBP, TOMM5, CCDC28A, HSF2, TMEM59, CANT1, NAAA, ATP6V1E1, AP4S1, MRPS10, FYTTD1, ITPR2, DHRS7, POLR3A, CRPPA, NARS1, SELENOS, NLRC3, SNX14, JAM2, ZC3H18, GPRIN1, IPO7, L3MBTL4, KCNK1, NDUFA5, GALNT14, EPN1, INIP, EEF1B2, SMPX, MAPKBP1, SUMO1, POMK, CCAR2, MAP2K3, RSRC1, RPP30, RPTOR, BMI1, CAST, PPA1, SSH1, ABHD10, MTERF3, SERPINA4, TXN, CIC, RPF1, SENP2, SLC35A5, CYP2J2, NFATC1, NMT2, RHOB, NDST4, SMAD3, LIAS, COA6, LRAT, MANSC1, GLA, CACNA1A, H1-1, CUX2, ZCCHC17, RUSC2, NBN, TRPC6, NEDD9, ANAPC10, EIF2A, AGAP1, ANXA11, RNF8, DPYSL3, FAM124A, GSK3A, SLC60A1, GGH, SEC24D, LIPT1, RPS3, AHSA1, CCK, ASTN1, PRKCQ, KCNB1, PML, MED31, CALN1, DNAJB6, HDAC8, BET1L, MNT, IFIH1, ZNF124, TBCE, LSM3, GNL2, TAPBP, RAPGEF1, CDHR1, DOCK3, GLOD4, AAAS, HSF2BP, KAT14, DECR1, AFF3, SRP54, DYNLT3, MTMR12, SKP1, UNC5A, TLN2, C2orf42, MRPL47, PDE4A, HMGCLL1, RAB23, RNF220, RBX1, UBA7, LACTB2, LZTR1, DCAF13, VMP1, REST, SIN3A, OSBPL1A, CSMD1, GAST, PDE1A, NEUROD2, DDRGK1, GTPBP4, AMER1, RFFL, ARSB, SNX5, ASNSD1, PRR4, MSL3, TMEM14B, TMEM232, CTDNEP1, HECTD4, LRRN3, KCND1, IGBP1, KLHL9, ADARB1, MRPL40, NFU1, RNF11, GRIN2A, SMKR1, TMEM60, COMMD1, PSMA6, KEAP1, FOXJ2, MGST2, UPF1, SLC17A7, TMEM268, RHOT1, CRBN, NIFK, LINGO1, INSR, HNRNPK, MAGEH1, CRKL, PIGP, MAN2A2, PGAP4, PRKCG, PMS1, PABPC4, RPS6KC1, THSD4, CABLES2, ARL3, RASGEF1B, DNAAF2, SLIRP, PTPRE, SUDS3, SAMD13, MRPS7, EEF2K, PSMA4, PTPN1, KCNC1, SNAPC5, ARID1A, MRPL3, ALDH3A1, TSPAN14, IRS2, TRA, ATP5F1C, RFC4, LURAP1, NFIC, VAPB, MPHOSPH10, PEG3, MTX2, C2orf80, CLTC, CDKL3, YY1, PPP4R3A, CS, ATP6V1G1, SYNGAP1, SNRNP200, ARFGAP3, GFOD1, HBP1, PITPNM2, RASA2, VMA12, GRAMD4, URB2, RPL21, C18orf21, SMS, NUBPL, CLEC2B, MORF4L2, ICA1, RIPPLY2, OSTF1, DKK2, NQO2, PCDH1, BOP1, LSM1, PIK3CD, STOX1, LYRM4, ATP23, CHD1L, LYSMD1, CARD16, OPCML, ADD2, CRAMP1, CCDC91, EIF4A2, HMGB1, USP11, INPP1, IL19, EPHX4, SMARCD1, NDUFA9, COX6C, NSD1, JUP, PSMD10, FZD6, DNAJA2, NAP1L2, FBXW7, ZNF71, MPRIP, ACTR10, ASXL1, VWA7, ARMCX1, MED13L, RAB4A, EIF2S2, STK26, PTPRT, STAC2, RAD23B, CLIP3, DYNLL1, ADORA3, FAF1, STMN2, GPR22, ZNF335, IFT25, ATP5MG, POLB, CBL, PEAK1, NPM1, UMAD1, FMN1, PUS3, MMAA, SLC16A10, ELAVL3, MRPL11, ANKMY2, SLIT3, ACYP2, IGF1R, SLC12A5, PCDHGC5, DFFA, HIF1AN, SMIM26, ABCA2, DOK3, SAAL1, POLR3F, ATG16L1, ACER2, RPL22L1, ZNF319, GRIK5, SCG2, MRPS35, GIN1, KLHL13, NSA2, SIVA1, TRAPPC2B, SWT1, RXYLT1, ARL14EP, CSNK2A2, TAX1BP1, CACNA1B, POMP, DNAJC8, LMTK3, GCK, DUSP7, TIMMDC1, SEC16A, CHMP3, GUSB, LNP1, OAT, UTP11, ACVR2B, YRDC, SMIM11, CA9, TNFRSF10B, DSCC1, PIN4, ARHGEF2, NUP54, MAN1A2, ARNT, RBIS, ABCG2, COG6, ZCCHC14, WIPF3, NUDT15, RGP1, GDAP2, ABCA3, SNAI3, ADCY9, RPS20, SEC11C, CD38, ABRACL, FBXW8, GPAT3, STX1B, CLSTN1, PPIH, BLTP3A, MFHAS1, IFFO2, CCNB1, BRSK2, ZC3H15, MAP4K2, THOC7, TBCA, COX17, OTUD7A, ZKSCAN2, SNX2, DKK1, NDUFB6, RASAL2, NKAPD1, MRPS31, TMEM126A, EDEM1, VBP1, KRT10, PLA2G6, GFM2, TMEM242, WHAMM, MTIF3, NAP1L3, UBA1, MAST1, UBE2O, PLXNA1, HIKESHI, FBLN7, SLC17A8, TUBD1, ATP6V1H, ULK1, CAPZA2, GHITM, STX12, ZNF213, DCAF7, FEZF2, TRIM25, RPL23, SLC6A17, SLC25A23, BAHD1, NAV1, SRP19, BOLA3, ZBTB7A, FUT4, IP6K1, SNRPB2, HCN3, DGUOK, SIRT7, LRFN5, USP45, WNT5B, TTC1, SRGAP3, FOXO1, GATAD2B, ZIC5, UQCRB, LTV1, NR4A3, GEMIN2, SUCLA2, KHDRBS1, CROCC, KCNQ3, TMEM183A, SLC9A5, FLII, FHDC1, PDHB, TMEM63C, RGS2, CIT, PKMYT1, EPHB2, HCFC1, PABPC5, PER2, CD27, RABL2B, NOL4L, MEGF11, NOL11, KIF1A, RSL24D1, ZNF398, DCLRE1B, SYT15, MSRA, PRIMPOL, IGSF3, ARHGEF17, CKS2, PCCA, CASC3, LMTK2, KDELR1, ID1, ZNF486, AK6, DUSP16, NACA, NPTXR, POLR2B, NMNAT2, CD4, UBQLN2, KDM4B, BEX3, SEZ6, SYNM, ZCWPW1, SREBF2, CLCN5, LYPLAL1, NDUFB4, EIF3E, CEP70, TRMT10C, CCT8, BAG2, SBDS, GTF2F2, GDF11, RCOR1, SLC52A1, PTS, BEX5, DBI, ATF6, ANKRA2, PADI2, TTC9C, CMSS1, SPECC1L, PPP1CB, PLCZ1, SMG9, RPH3A, NDUFAF4, HERC2, AP1AR, KCNAB2, PCDHA9, CCDC181, VCL, HENMT1, VWC2L, SH3RF3, CFDP1, TNFSF10, ATP5MK, TMOD1, FUNDC2, PCDHB15, VDAC3, FBXL18, AMIGO2, NDUFV1, TRMT10B, CNGA3, TSHR, SLC12A8, POLR2A, UCHL1, DENND3, PPID, POLDIP3, AKT1S1, SFT2D2, MAP2K4, RPS15A, SERTAD2, PFDN5, LARP1, MRPS17, ARL6, SH3GLB2, CHRNA4, ILKAP, ZBTB16, MXD1, TRPC4AP, ACTB, OAZ1, IRAK2, MAPT, BUD31, GTF3C3, PSMF1, FZD4, OLA1, PKNOX2, MEFV, PARK7, PTPRN2, SCLT1, FGD1, ANKRD52, KDM5A, VDAC1, RRP36, BAG4, INPP4B, WIPF2, FBXO16, ATL1, CASP9, TSG101, RSL1D1, UBE2Z, NTPCR, NSUN4, COQ3, FCHSD1, RGS22, DUSP8, FOXN3, INTS8, CYP26A1, ENY2, HMGB2, DENND4B, ANKRD7, SELENOT, ATF1, PIM3, PNPT1, AGPAT1, FAM117B, ZFAND2A, TRIO, SMYD2, IQSEC2, TMEM121B, PDIA3, RNF144A, ATF3, TCEAL8, CEP19, ZSWIM4, SIPA1L3, MTFR1L, CBFA2T2, SMG7, SYN2, PFDN2, CHCHD4, SLC8A2, TENM4, NFE2L2, SSBP1, PTPN23, NDN, ETFA, MAPRE2, DSC1, SCG5, FAM13A, METTL5, C2CD2, ABHD2, MAP2K6, MAST3, MRPL33, PCDHB5, RELB, TBC1D24, GTF2E2, ARL2BP, DRD4, MSS51, TASP1, HIPK1, BCAS2, PIGM, IGF2BP1, DSG2, PTPRS, AATF, ZNF302, RPL26L1, HINT1, TPT1, ENTREP3, TCEAL1, SIRT5, ACTN1, LARP7, PIP5K1A, CAMTA2, TAGLN3, IFTAP, SLC35E1, OCIAD1, SEC23A, BARD1, MRPS15, CDK2, RET, SLC31A1, LARP4B, ORC3, ANO4, TIMCC, CATSPERE, BAMBI, SLC4A1AP, DSTN, ZBTB7C, UROS, RCN2, C3orf70, GSE1, FIG4, FAM20A, ZNF90, DAB2IP, SGMS2, CD28, PSMG1, DNAJC19, KDM2A, SRRM4, IQSEC3, ABCE1, BSN, POU6F1, SLC30A3, ZFAND3, TCP1, VPS72, EEIG1, PRSS3, GNB2, DNAJC9, TRIM69, SELENON, PPARD, MYL12B, ASPH, RXFP1, CDKN2A, KCNN2, CACNA1I, TMEM50B, UBD, SEC24C, GRK4, MMADHC, EXOC6, TUBGCP4, YBX3, MTRES1, CDK19, PHF24, TMEM8B, POLR2K, KLHL41, KCNA3, CDS2, XRCC5, ZNF677, PRKDC, NFATC2, TNFRSF8, PRNP, ZNF69, SLC2A2, EIF4E2, SYT7, MDH1, EP400, TSTD1, ELK3, TMEM130, COPS8, RGS4, DCTN6, CASP8AP2, SLC6A2, ARK2C, CALCRL, CWC15, ZNF275, FZD5, CATSPERT, PIAS3, ZDHHC7, SLC25A16, IQSEC1, DDX10, SLC7A1, PRMT8, TIMM10B, RUVBL2, SUV39H1, ELP1, FMR1, FH, COASY, SLC16A2, CMIP, A2M, FITM2, TIPRL, RNF34, RGS19, MRPS9, SHQ1, L1CAM, DAP, MBOAT7, SLC9B2, ZNF385B, SMIM18, PCDHB2, SAP18, PHC1, NPY5R, AGO1, SRC, EIF3C, RNF26, MCCC2, RAB6B, ATP5PF, TAP2, BAIAP3, LPXN, BEX4, TOPORS, ZNF805, ATP5F1A, BAIAP2, RAN, BEND5, SCN3B, KCND3, PCMT1, DCLK3, PDP2, HTT, COX6A2, PPP2R3C, OXSM, EIF2AK3, FAM114A2, C14orf132, PDX1, MBTPS1, NOTCH2, NALCN, KCNQ5, POLE4, AHNAK2, PPP1R8, TAF12, RPS24, FRG1, RASGRF1, ING3, UBXN8, CISD1, CEP15, TPRKB, GRPEL1, TM9SF2, GREB1, ARHGAP35, CDO1, MORC3, ELP5, JRK, WNK2, WDR37, RHEB, PLAGL1, FGF5, BRPF3, VPS50, MGRN1, RAB36, UXT, NDUFAF6, DRC3, CREB1, SNRPE, CELSR3, DAW1, GID4, GTF3A, RPL10A, DNAJC12, PPARG, HSD3B7, CAPN5, PRRC2B, CYTH2, ATAD1, BEND6, GNL3, C2orf76, SHANK2, UMPS, ZBTB43, TRMT61B, IFT46, ERAP2, CDK7, MAP2K1, ATF7, TIMM17A, MCTS1, CPT1B, TXNDC9, VPS35, EIF3M, SYNPR, ARHGEF11, PNPLA2, MRPL1, YAE1, IER3, ALPK3, KCNS1, YWHAB, CBX5, NME5, LIN9, ZMAT2, MRPL35, KSR1, FSIP1, MRPL16, FABP6, ZCRB1, SELENOK, RAB2B, PUDP, COX7A2L, DLST, SLC18A2, PRRC2A, SPOP, DDI2, ZNF773, MRAS, TFE3, FASN, USF3, FUNDC1, KGD4, ZNF420, RIPK4, IFT81, SH3RF2, ZSWIM1, TUB, NUP35, CDC42EP3, PPIL4, WSCD2, EIF2B3, CELSR2, DNAJC3, HIVEP3, JKAMP, PRKCA, SLC25A26, MAP3K9, CCT4, KCNQ4, ATP2B2, RPS4X, ATP2B4, CUX1, LRRC49, SAP130, RTL5, RAMAC, MTIF2, SYT11, CCT6A, FAM120C, CACNA1E, ATXN1L, NUP214, YEATS4, KLF13, GNPAT, CD180, ADAT1, FLRT1, PLXNA2, RPS3A, TTC27, ACO1, REXO2, RICTOR, TMEM9B, AGO4, CDC26, PPIL3, ARPC3, HNRNPA1, SOCS7, HOXD12, DPY30, DIRAS1, MRTFA, COMMD6, ADCY1, BOK, ISOC1, KCNK2, HSPA9, EXTL2, FAHD1, KATNAL2, TBK1, COLGALT1, CIMIP5, CHMP5, AAK1, MAP1A, PHLDA1, ARAP3, PPP2R5C, CIITA, PGAM5, PAK1IP1, GAS7, NARS2, DPYSL5, P2RX7, C3orf62, HSPA8, DOHH, CPSF7, GSTA4, GPX5, KCNIP3, SNX25, ISCA1, UAP1, SRI, NDUFAF2, TBC1D31, MRPL39, PDSS2, TOP3A, UBE2Q1, IRF1, ZBTB39, DESI1, COPS4, AKAP7, TXNL4A, NEFM, GTPBP8, ZNF627, NUP42, SHROOM3, SUPT4H1, EPB41L1, PTGFRN, ELAPOR1, RASD2, ZNF576, XTBD1, CISD2, AK9, FAM216A, GH2, FABP7, UBB, SP1, PLGRKT, STX18, FBXL16, COX7C, CABIN1, ATP5MJ, GMFB, S100A12, MPHOSPH6, CCNH, BACH1, LASP1NB, HDAC4, BMX, SUSD6, B3GNT4, ERLIN1, CDC5L, CDC25C, HELQ, RTRAF, ALDH1A2, SNX7, GALNT10, NUP62, PLXND1, CSNK2A1, SOAT1, MIX23, STXBP1, DIP2C, LZTS1, MLF1, CRTC3, LDHB, PPARGC1B, KIAA1549L, CORIN, MECP2, KDM6B, CCDC148, RGS9, WNT3, MCF2, UBA2, TMA16, TANK, MCTP2, ABL2, CWF19L1, NDFIP2, UNC5D, TLCD3B, UBE2QL1, KARS1, EEF1E1, CFAP36, BRIX1, QPCT, RIDA, STK40, AMN1, SNAP29, STX8, UCHL3, EFNB3, NEUROD6, MGAT5B, CTHRC1, DIAPH1, MMACHC, NDUFA12, BLNK, TBPL1, PIP5K1C, ACCS, CIAO2A, DGKA, NOXA1, CLUL1, CSNK1A1, CBLC, MAP3K7, TMSB4Y, ACTR3, NECAP1, ESYT1, MRPS22, STARD5, CHP1, KLHL29, UPRT, NKIRAS1, GPX4, TNFRSF11A, LTA4H, XRCC4, GRIN1, JAK3, NUMBL, CYP46A1, TMEM163, TRIM32, MED24, TRAF4, APBA1, FAM184B, USP22, CNTNAP1, VSNL1, CASP10, BIRC3, TSHZ3, NUDT19, GDF5, PNO1, RTL10, MAPRE3, DDOST, MRPS18C, SSH2, MITD1, HCCS, UBXN2B, PKIB, EPB41L4B, AAGAB, SETMAR, TOM1, VWA5B2, LRRC75A, ZNF623, EIF4EBP2, TMEM127, LRGUK, OTUB2, UBOX5, E2F3, PPP1R13L, EDAR, AHRR, ZXDB, UBA3, PIAS1, RFT1, MTRF1L, AKT1, PPP1R15A, HCN2, TM2D1, RND1, NTF4, EBAG9, PLAAT5, PCDHA13, SEC23B, WEE1, MRPL32, SPRY1, RIMBP2, SLC16A1, PHACTR1, DNAJA1, UTP18, CDIP1, MARK2, CCNF, CDH7, PIK3C2B, COL10A1, RIOK1, TMEM70, DDX50, ANKH, GABPB1, CXCL14, HECW1, PPP1R16B, HSPA4, BTC, FDX2, SLC4A7, RPL34, NME1, RAD51C, HSF1, AZI2, ABCG4, XRCC1, MRTFB, MIDN, MINDY3, ZBTB5, RARS1, GRB14, RND3, FBXL12, HMGN3, LAMA2, EFL1, ZCCHC10, CETN2, CDK14, KIF5A, SETD1B, GOLGA5, FBXO2, TEX30, AKTIP, HAVCR1, NAF1, B3GALT2, TAGAP, ME1, TUSC3, SLC22A23, IKZF4, SGMS1, DDX5, PDZD2, DLG1, RBL1, MED26, ABCC4, BPGM, TARS1, TNRC6B, CDK5RAP3, GLRX3, WASF1, PPCS, TJP2, TMEM231, FAIM, AMZ2, DMWD, ELAVL4, NDUFB3, PRKRA, FBXO42, SGPP2, FKBP4, ADAM8, COLGALT2, EIF4G1, DHX33, FKBP11, CEBPZ, SEMA4F, SERPINI1, EGF, B2M, LPCAT4, GET1, ISCU, FGFR1, SHISA7, IL18R1, CREM, NDUFAB1, NEDD4L, SAMD15, HS3ST4, S100B, CRTC1, ELAVL1, HS6ST3, FANCA, PWWP3B, SH3GL3, MED15, PDCD10, ZNF747, EFCAB6, HACD1, ARID3A, EBNA1BP2, PENK, MAZ, TEF, KBTBD12, HSBP1, UBE2T, UFL1, SLCO4C1, PACRGL, RUNX2, TBR1, MIDEAS, AP3S2, GAP43, BTBD10, PDSS1, DAD1, TXNRD1, ZFAND6, NTRK3, CNNM1, BAHCC1, DRG1, LGI1, SLC25A14, PHF13, DSCAM, FLRT3, CYCS, FOXO3, PCBP3, TNPO2, COG3, ACTR6, CTH, GRIP1, SPSB1, COBL, PIP5K1B, GADD45GIP1, DLG4, GTF2A2, SLC35F6, PARL, IRS1, ENTPD7, COXFA4, ALG9, NDUFB5, USP30, RPL7, SGSH, MRPL21, NHSL3, NT5DC3, NOS1AP, UCP3, S100A9, RPP40, THYN1, NPR3, GBF1, SEC14L5, NSMCE2, LRP5, NNMT, JAM3, ELAVL2, ZNF580, CACYBP, BLOC1S2, METTL6, UBXN1, SMG6, NOX4, FBXO41, ZNF713, STARD3NL, TAF1, NOVA2, TIMM21, RIOX1, DNAJC1, FHIT, CAMLG, SKI, ZNF592, NLRP2, TRIAP1, TRIM14, SNRPD2, PRELID2, MANEAL, PI4KA, KSR2, SNX4, SCP2, SPATA2, LMNA, CDK9, SNUPN, CAMK1D, BIRC5, ZNF689, KCNC3, MTOR, GNG2, ZNF503, COCH, GPR55, TENM2, CLUH, SNTB2, CD163L1, TMEM237, MRPS33, SLC6A3, DNAAF9, GALNT16, TTC9, USP43, FANCD2, IGSF11, SF3A1, NFAT5, NUB1, TNFRSF10A, SETD3, ZNF268, ZNF142, NPR1, UFC1, DPM1, PTTG1, PMPCB, FAT2, RUNX1, OSTN, LRRK1, STK35, TBCCD1, TCEAL7, FSAF1, GLRB, RAB11FIP5, PFDN6, RMDN2, TANC2, DAB1, MCU, MEF2D, MEAF6, ISL1, OVGP1, CCT2, EIF2S3, NAT10, TAC1, ARMC2, GALNT11, RIPOR1, C8orf48, CLN8, SUPT3H, PTPRJ, ATP5PD, ZNF239, MARF1, PAK4, HOXD9, SLC7A8, TPSD1, PCGF2, MFAP1, AZU1, TENT4A, SDCCAG8, AHSG, SPA17, SFXN3, ADAMTS3, ACP1, FLRT2, HACD3, IL18RAP, CAPN3, TGFBRAP1, CDC123, SPARCL1, MRPS14, PAG1, C17orf75, RAD18, SLBP, TMEM178B, DYNC1LI1, USP2, PDIA6, RPAP1, APEX1, USP31
